Paper: PMC9980757
Gene lists read by software from the paper's tables and supplementary files (Rummagene). Names were converted to human gene symbols, whatever the organism studied; row order is not kept.

Column: pone.0281211.s003.xlsx-S2_Table-Supp_Fig
Caption: Table of flow cytometry experiments.(XLSX)  Click here for additional data file
Genes (11): PSMD1 RPS13 RPS15 RPS16 RPS17 RPS18 RPS19 RPS20 RPS21 RPS23 RPS5
